Paper: PMC8611965
Source: Rummagene, which extracts columns of genes from supplementary tables. Genes are given as human symbols even where the study used another organism, and not in the table's order.

Column: 12931_2021_1871_MOESM2_ESM.docx-1-Gene
Caption: samples were subjected to sequencing analysis using TSO500 (Illumina), a next-generation sequencing panel containing 5**2**  Additional file 2. Additional figures and tables
Genes (17): PDGFRA, MET, EGFR, KIT, TP53, FGFR1, HRAS, BRAF, STK11, CCND1, CDK6, KRAS, KEAP1, ERBB2, ALK, CDK4, PIK3CA

Column: 12931_2021_1871_MOESM2_ESM.docx-2-Gene_mutated
Caption: samples were subjected to sequencing analysis using TSO500 (Illumina), a next-generation sequencing panel containing 5**2**  Additional file 2. Additional figures and tables
Genes (14): TP53, ERBB2, CCND1, BRAF, CDK4, STK11, PIK3CA, MET, FGFR1, EGFR, ALK, KEAP1, HRAS, KRAS
